Paper: PMC3946870
Gene lists read by software from the paper's tables and supplementary files (Rummagene). Names were converted to human gene symbols, whatever the organism studied; row order is not kept.

Column: v1.xml-Table-Unnamed_0
Genes (27): ANXA2 B3GNT5 CD46 CEACAM1 CRB3 CST6 CTSE DCD EZR HSP90AB1 HSPG2 IL1B IL6 INHBC MARCO MUC1 NOTCH2 NOTCH4 OAS1 PECAM1 PTPRC PZP TIMP2 TLR2 TNFSF9 VWF WNT7B
